Gene lists read by software from the paper's tables and supplementary files (Rummagene). Names were converted to human gene symbols, whatever the organism studied; row order is not kept.

Genes (13): AIM2 CCDC6 CDC42BPB CEP85L HLA-C IFI44L LCE1C MOB3A PM20D1 SGMS1 UBAP2L VIM ZNF385D
Column: 12879_2025_11181_MOESM2_ESM.xlsx-Table_1-Unnamed_15

Genes (12): ACAP2 CD2AP CHL1 CWC27 IL18RAP KDM4B MBD5 MLXIP PRKCE ROR2 SETD2 VTI1A
Column: 12879_2025_11181_MOESM2_ESM.xlsx-Table_2-Unnamed_15

Genes (9): ARHGEF10L CWC27 EPSTI1 MBD5 MBNL1 MLXIP PRKCE SEMA3C SETD2
Column: 12879_2025_11181_MOESM2_ESM.xlsx-Table_2-Unnamed_27

Genes (18): ACTL9 COL23A1 CRHBP DEFB115 DEFB116 DLGAP3 GRIK4 KRT7 MTNR1B MYOG PLLP PNMA2 SEC22B SH3PXD2B SYCE1 TRAF7 ZDHHC11 ZNF541
Column: 12879_2025_11181_MOESM2_ESM.xlsx-Table_4-Unnamed_15

Paper: PMC12126897
